Paper: PMC13679742
Source: Rummagene, which extracts columns of genes from supplementary tables. Genes are given as human symbols even where the study used another organism, and not in the table's order.

Column: v1.xml-Table_1-Body_fluid
Genes (26): CD3G, CD52, CYP2A6, CYP2A7, DEFB1, FUT6, HTN3, KLK3, KLK4, KRT6A, MMP10, MMP3, MSLN, MUC22, MUC4, PAEP, PRB3, SERPINB13, SERPINB3, SFTA2, SLC4A1, SORD, SPINK5, SPTB, TGM4, TUBB1
